Paper: PMC7911711
Source: Rummagene, which extracts columns of genes from supplementary tables. Genes are given as human symbols even where the study used another organism, and not in the table's order.

Column: BMRI2021-6656943.nxml--Unnamed_0
Caption: analyses and selected the top ten ranking genes based on nine topological analysis algorithms (**Table 1**)  Top 10 genes by nine ranked methods, respectively, in cytoHubbaEPCSSTPRLVIPBRS3SLC2A2AVPR1BGDNFCHRM2UCN3HRH4
Genes (10): KRTAP20-3, KRTAP19-6, KRTAP19-7, GDNF, PRL, EYA1, MCC, HRG, SLC2A2, KRTAP3-2

Column: BMRI2021-6656943.nxml--Rank_methods_in_cytoHubba
Genes (10): MYF5, SPAG6, CHRM2, EYA1, SST, GDNF, TAAR9, VIP, SLC2A2, PRL

Column: BMRI2021-6656943.nxml--Unnamed_2
Genes (10): TEX11, GDNF, CHRM2, SST, EYA1, PROZ, SLC2A2, VIP, BRS3, PRL

Column: BMRI2021-6656943.nxml--Unnamed_3
Genes (10): VIP, TAAR9, EYA1, GDNF, PRL, SPAG6, SLC2A2, MYF5, HOXA11, SST

Column: BMRI2021-6656943.nxml--Unnamed_4
Genes (9): GDNF, SST, SLC2A2, GFRAL, DCX, NPVF, HOXA11, UCN3, EYA1

Column: BMRI2021-6656943.nxml--Unnamed_5
Genes (9): TRIML1, GDNF, SLC2A2, EYA1, RAD21L1, SMC1B, ASB5, PRL, HOXA11

Column: BMRI2021-6656943.nxml--Unnamed_6; BMRI2021-6656943.nxml--Unnamed_7
Genes (10): VIP, CHRM2, HOXA11, PRL, UCN3, BRS3, SST, EYA1, GDNF, SLC2A2

Column: BMRI2021-6656943.nxml--Unnamed_8
Genes (10): GDNF, BRS3, HRH4, UCN3, SLC2A2, CHRM2, AVPR1B, VIP, PRL, SST
